Source: Rummagene, which extracts columns of genes from supplementary tables. Genes are given as human symbols even where the study used another organism, and not in the table's order.

Genes (11): TGFB1, NFKBIA, STAT3, IKBKG, HIF1A, CSF2, IKBKB, IL4, DUSP1, TNF, IFNG
Column: v1.xml-Table_I-Upstream_Regulators

Paper: PMC8631467
